Paper: PMC9483186
Source: Rummagene, which extracts columns of genes from supplementary tables. Genes are given as human symbols even where the study used another organism, and not in the table's order.

Column: Table2.XLSX-Supplemental_Table2-ID; Table1.XLSX-Supplemental_Table1-Symbol; Table3.XLSX-Supplemental_Table3-ID
Caption: Click here for additional data file
Genes (254): ABR ACOT7 ALDOC ANK2 ANKS1B AQP4 ARF3 ARHGAP20 ASCL1 ASPHD2 ASTN1 ATP10B ATP1B1 ATP6V1G2 BAALC BBOX1 BCAN BCAS1 BEX5 CADM2 CAMK2A CAMK2B CAP2 CBLN2 CDH10 CDK5RAP3 CDS1 CEND1 CHD5 CHD7 CHTF18 CLDN10 CORO1A CSDC2 CX3CR1 CYP46A1 CYP4X1 DACT3 DCX DDAH1 DHCR7 DKK3 DLG2 DLG4 DNER DNM3 DVL3 EBF1 ELMO1 ELOVL4 EPHA4 EPS15 EYA2 FAIM2 FAM107A FEZ1 FGF12 FXYD7 GABARAPL1 GABBR1 GABBR2 GABRA2 GABRB1 GADD45G GAMT GATM GINS2 GJA1 GLUD1 GNG3 GPM6B GPR37L1 GRIN1 GRM1 GRM3 GUCY1A1 HMGB2 HOPX HPCAL4 ID2 IL1RAPL1 ILF3 IQCN ITM2C ITPKA ITPR1 JAZF1 KBTBD11 KCND2 KCNF1 KCNMB4 KIAA0319 KIF1A KIT KNTC1 LARP6 LGI1 LHPP LIMCH1 LMTK3 LRBA LRFN5 LRP1B LRRC3B LRRC4C LY6E MAPK10 MBD6 MCM2 MCM3 MCM7 MEF2C MEGF10 METRN MSI1 MT3 NAP1L3 NAV3 NCAM2 NDFIP2 NDRG2 NDRG4 NEFL NEFM NEUROG1 NKX2-2 NLGN3 NMNAT2 NRIP3 NRSN1 NRXN2 NTRK2 OLIG1 OLIG2 ONECUT2 OPCML OPTN OTX2 P2RY12 PAK6 PALM PALM2AKAP2 PANX2 PCBP4 PCP4 PCSK1N PDE1A PEA15 PENK PGM2L1 PHACTR3 PHF21B PIP4P2 PITPNM1 PLEKHG4 PMP2 PNMA2 PON2 PPP1R3C PPP2R2C PPP3CB PPP3R1 PRC1 PRKCA PRKCE PRKCZ PRL PSAT1 PSD2 PSD3 PTGDS PTPRE PTPRZ1 RAB31 RAB33A RAB6B RALB RAP1GAP RASSF2 RASSF7 RCC2 REEP2 RETREG1 RFTN2 RGL1 RIMS4 RIT2 RNF175 ROBO3 RORB RPGRIP1 RUSC1 RYR3 SCD SCD5 SCG5 SCRG1 SCRN1 SERP2 SERPINE2 SERPINI1 SLC1A3 SLC1A6 SLC25A18 SLC25A23 SLC2A6 SLC32A1 SLC6A1 SLCO2A1 SLITRK3 SLITRK4 SLN SMARCC1 SNCA SNCB SOX2 SOX8 SPHKAP SPINT2 SPRY2 STK36 STXBP6 SYNGR3 SYT1 SYT13 TAGLN3 THY1 TIAM2 TIMELESS TLE4 TMEFF2 TMEM132A TMEM14A TMEM163 TMEM47 TMOD1 TOP2A TPPP TRIM2 TSC22D4 TSPAN7 TTC9B TTYH1 UBE2E2 UBL3 UNC13C UST VSTM2L WWC1 YWHAH ZBTB40 ZDHHC14 ZNF219 ZNF83
